Source: Rummagene, which extracts columns of genes from supplementary tables. Genes are given as human symbols even where the study used another organism, and not in the table's order.

Genes (32): BGN, CYP4F3, DACH1, GAS2, POSTN, APOC2, INHBB, AGT, AZGP1, SLC4A8, SPP1, TDO2, ASGR1, SLCO1B3, KRT23, COL9A3, EFNA1, F5, C4BPB, FCN3, CYP4F2, MLXIPL, IL1RAP, SOX9, TFR2, HPN, VEGFA, THBS2, APOC1, VNN1, CXCL6, SERPINE1
Column: oncotarget-08-25500.nxml--Gene_Symbol
Caption: representing 84 genes were found to be upregulated in both PT and LM (Figure **2**)  Network analysis of 84 upregulated genes in both PT and LM (Degree≥15)ASGR1IL1RAPAGTC4BPBSOX9APOC2F5TDO2AZGP1SERPINE1INHBBSPP1CXCL6SLC4A8CYP4F2HPNSLCO1B3THBS2VEGFACYP4F3APOC1GAS2TFR2VNN1KRT23DACH1FCN3POSTNEFNA1COL9A3BGNMLXIPL

Paper: PMC5421946
